Paper: PMC12663078
Gene lists read by software from the paper's tables and supplementary files (Rummagene). Names were converted to human gene symbols, whatever the organism studied; row order is not kept.

Column: sj-xlsx-7-sci-10.1177_00368504251398881.xlsx-1-Patients_receiving_apixaban_without_bleeding; sj-xlsx-7-sci-10.1177_00368504251398881.xlsx-2-Patients_receiving_rivaroxaban_without_bleeding; sj-xlsx-7-sci-10.1177_00368504251398881.xlsx-3-Patients_receiving_apixaban_with_bleeding; sj-xlsx-7-sci-10.1177_00368504251398881.xlsx-4-Patients_receiving_rivaroxaban_with_bleeding
Genes (9): ABCB1, ABCG2, CYP1A2, CYP2C19, CYP2C8, CYP2C9, CYP2J2, CYP3A4, CYP3A5
